Paper: PMC11080964
Gene lists read by software from the paper's tables and supplementary files (Rummagene). Names were converted to human gene symbols, whatever the organism studied; row order is not kept.

Column: crc-23-0431-s02.pdf-0-Gene
Genes (19): ACTA2, CCN2, COL1A1, FGF7, GAPDH, IL6, MMP1, S100A10, S100A11, S100A12, S100A13, S100A14, S100A16, S100A4, S100A6, TBP, TUBA3C, VEGFA, VIM

Column: crc-23-0431-s03.pdf-0-Symbol
Genes (44): AGRN, AHSG, ALB, ATP7B, BRD9, C6, CASP14, CD44, CD81, CDH13, CLSTN1, DMKN, EDIL3, F10, FBLN1, FLNB, H2AZ1, HBA1, HLA-B, HRNR, HSP90AA1, HSP90B1, HSPG2, ITGA6, ITIH2, KRT2, LAMP2, LGALS1, LSR, MCAM, PLTP, POSTN, PZP, SERPINA7, SERPINF2, SFN, SLC16A3, SLC1A5, SUPT6H, TGM1, TGM3, THBS1, TIMP1, VTN

Column: crc-23-0431-s03.pdf-0-Symbol_1
Genes (45): A1BG, ATP1A1, ATP2B4, BMP1, C3, CFAP100, CLEC3B, COL5A1, DSG1, EGFR, F13A1, FLG2, GNB1, HBB, HGFAC, HMGN2, HS6ST1, IGFBP7, ITGA3, ITGB4, KRT1, KRT14, KRT6A, KRT6B, KRT80, LHFPL2, LUM, MYADM, NPTN, PODXL, PPARD, PTX3, RBP4, S100A7, S100A8, SERPINA10, SERPINC1, SERPIND1, SLC43A3, SOD1, THBS4, TMOD2, TRAP1, UBA52, VNN2

Column: crc-23-0431-s03.pdf-0-Unnamed_0
Genes (45): ACTB, ADAMTS13, AHNAK, ANXA2, ARHGAP35, AZGP1, BASP1, C5, CAPN2, CD59, CD63, CD9, CDC42, COL1A1, COMP, CPA6, CSTA, DSP, EEF1A1, EFEMP1, ENO1, F2, FGB, FSTL1, GAPDH, GSN, H2BC5, H4C15, HSPA8, KRT13, LMNA, LOC102723996, MRC2, MSN, MT1B, PFN1, PGK1, PGM1, PLG, S100A9, SLC3A2, TF, TUBA1A, VNN1, XPO1

Column: crc-23-0431-s03.pdf-0-Symbol_3
Genes (45): A2M, ACTA1, ALDOB, AMY2A, APMAP, ART4, C7, CALML5, CCN1, CD47, CHIA, CNTN1, CP, DCD, DHRS4, EEF2, F3, FAP, FLG, GPI, H1-2, H1-4, H2AX, H3C13, HABP2, HSPA1B, ITIH1, KIF2B, KNG1, LGALS7B, LTF, LYZ, MAGEC3, MFGE8, NT5E, PPIA, PRDX1, RHOC, SBSN, SERPINF1, SHBG, SLC2A1, SLC39A10, TIMP2, TMSB10

Column: crc-23-0431-s03.pdf-0-Symbol_4
Genes (44): AFM, AFP, APOB, APOH, BSG, C4B, C9, CD109, CD82, COL6A1, CTSD, DSC1, FABP5, FEN1, GC, GNB2, H2BC17, HNRNPA1, IGF2R, IL1RAP, ITGA2, ITGB1, ITIH4, KRT16, KRT17, KRT4, KRT5, KRT78, KRT9, LGALS3BP, MARCKS, MT1G, NCAM1, PCLO, PRDX2, QSOX1, RGN, SERPINB12, SLC2A14, TOP1, TPM3, TUBA4A, TUBB, TXN
